Paper: PMC12827480 (part 2 of 2)
Source: Rummagene, which extracts columns of genes from supplementary tables. Genes are given as human symbols even where the study used another organism, and not in the table's order.

Column: 41467_2025_67762_MOESM3_ESM.xlsx-miCLIP-GLORI-overlaps-rownames_rld_cluster_2
Genes (439): AARS1 ABCC1 ABCF1 ABR ACTB ADAM10 ADIPOR1 ADPGK AGPAT3 AKAP13 AKT2 AP1G1 APH1A APOL3 ARGLU1 ARHGAP25 ARHGAP30 ARHGEF7 ARL4C ARL6IP1 ARL6IP5 ARLN ARMC1 ARRDC3 ATG5 ATP2A3 ATXN7L3 ATXN7L3B AURKA BCAS2 BCL2 BLOC1S2 BLOC1S4 BRCC3 BTBD1 BTN3A2 C12orf43 C12orf75 C16orf54 C1QBP C1orf52 C6orf62 C9orf78 CAMK2G CANT1 CARD8 CBLB CCL3 CCL3L3 CCNL1 CCR1 CCR4 CCT5 CD247 CD28 CD69 CD82 CD96 CDC42SE1 CDC50A CDCA5 CENPB CERK CFLAR CHD1 CHERP CISH CITED2 CLPP COPB2 COPS2 CREBZF CREM CRKL CSF2 CSNK1A1 CTBP1 CTC1 CTSC CUL3 CUL4A CX3CR1 CXCR4 CXCR6 CYBC1 CYREN CYTIP DAP DCTPP1 DDX18 DDX23 DDX6 DEGS1 DERL2 DESI1 DHX15 DIS3 DNAJA2 DOCK8 DPH1 DUSP2 DUSP4 DUSP5 DUSP6 EEF2 EHD1 EID1 EIF2B1 EIF2S1 EIF2S3 EIF3A EIF3H EIF5B ELOVL1 EPOP ETS1 EVI2B EXOC7 EXOSC6 EZR FADD FAM107B FAM111B FAM78A FASTKD4 FCMR FEN1 FNBP1 FOSL2 FOXP1 FRYL FUT8 FYN G3BP2 GALNT2 GART GBP1 GBP5 GFI1 GIMAP6 GJB2 GLG1 GLYR1 GMPPB GPR171 GPR183 GPRIN3 GRPEL1 GSPT1 GUCD1 GYPC HARS1 HAVCR2 HDAC7 HIRA HMGN3 HNRNPA0 HNRNPDL HNRNPR HNRNPU HP1BP3 HSPA5 HSPA8 ICAM1 IKZF3 IL10RA IL27RA IL2RA IL2RB IL7R ILF2 ILF3 IMP3 INTS14 IPO5 IPO7 IRF2 IRF2BP2 IRF4 IST1 KANSL3 KAT6A KEAP1 KHSRP KLF13 KLRK1 KTI12 LARP1 LARP4 LEPROTL1 LITAF LMAN2 LMNB1 LPCAT1 LRRC59 LSM1 LTA LUC7L3 MAEA MAPKAPK3 MBP MCL1 MDM2 MESD MFN2 MKI67 MPZL3 MRFAP1L1 MRPL17 MRPL34 MRPL36 MRPL50 MRPL57 MTRFR MYC MYCBP2 NAA15 NAA50 NAP1L4 NCBP2AS2 NECAP2 NFATC2 NFE2L1 NFKBIA NLRC3 NLRC5 NOP14 NOTCH2 NPFFR1 NUCLEOLIN NUDCD3 NUFIP2 NUP50 OGT ORC2 OSBP P2RY8 PA2G4 PAG1 PCYT1A PDE3B PDE4D PDE7A PDIA3 PECAM1 PGRMC2 PHF5A PHLDA1 PIK3CD PIK3IP1 PIK3R1 PIM2 PIP4K2A PIP4K2B PNP PNRC1 POLE3 POLR2D POU2F2 PPM1G PPP2CA PPP3CB PPP4R3A PREB PRELID3B PRF1 PRKCH PRKCQ PRKD2 PRPF4 PRPF40A PSAT1 PSD4 PSMA5 PTBP3 PTDSS1 PTEN PTGER4 PTPN4 PUF60 PURB PYM1 QRICH1 RAB11FIP1 RAB35 RAB8B RANBP3 RAP2B RASA3 RASSF2 RBM17 RBM38 RBMX RBPJ RCC2 RCSD1 RDH11 RGS10 RGS16 RHOH RILPL2 RMI2 RNF145 RPL13A RPS6KA3 RPS6KB1 RRAGC RRM2 RRP1 RRP1B RSL1D1 RUBCN S1PR5 SAMD9 SAR1A SART3 SASH3 SATB1 SCD SDF4 SEL1L SEMA7A SEPHS2 SERBP1 SIN3A SLA SLAMF1 SLAMF6 SLAMF7 SLC1A5 SLC25A11 SLC25A29 SLC25A3 SLC25A32 SLC38A2 SLC43A3 SLC7A1 SLC9A3 SLFN12L SLFN5 SMG1 SMIM10L1 SMIM12 SMIM15 SNX20 SOCS1 SOS1 SPATA13 SPOCK2 SPOP SPOUT1 SPRING1 SRSF4 SS18 SSR2 ST3GAL1 ST8SIA4 STAT5A STAU1 STK10 STK38 STMN1 SURF4 SURF6 SYNCRIP SYNE1 TAF7 TBC1D14 TC2N TCF19 TCF7 TGIF2-RAB5IF THAP12 THUMPD1 TIAL1 TIMCC TIMM13 TMC8 TMED7 TMEM127 TMEM203 TMEM273 TMEM43 TMSB4X TNF TNFAIP3 TNFAIP8 TNFRSF1B TNFRSF9 TNFSF10 TNFSF14 TNFSF8 TNIP1 TOP2A TOR1A TPT1 TRIP12 TRIR TRUB2 TSPYL1 TSR3 TUG1 TXNIP TYK2 UBALD2 UBE2D3 UBE2G2 UBE2N UBE2Q1 UBL4A UBP1 UPF1 UXS1 VCF1 VDR VSIR WDR26 WDR43 WDR82 WTAP XBP1 YARS1 YBX3 YIPF5 YTHDF2 YWHAE YWHAG YY1 ZBED1 ZBED2 ZBTB7A ZDHHC7 ZFAND5 ZFP36L1 ZFP36L2 ZNF12 ZNF146 ZNF207 ZNF24

Column: 41467_2025_67762_MOESM3_ESM.xlsx-miCLIP-GLORI-overlaps-Unnamed_3
Genes (9): CXCR4 CXCR6 G3BP2 IL10RA IL7R LSM1 TNFAIP3 TNFAIP8 ZFP36L2

Column: 41467_2025_67762_MOESM3_ESM.xlsx-miCLIP-GLORI-overlaps-rownames_GLORI_cluster_1
Genes (612): AARS1 ABCF1 ABT1 ACTB ACTG1 ACTR2 ADAM10 ADAR ADCY7 ADGRG1 ADO AGFG1 AGPAT3 AGPAT5 AKAP13 AKIRIN1 ANAPC5 AP1G1 API5 APOBEC3C APOLD1 ARGLU1 ARHGAP25 ARHGAP45 ARL4C ARL6IP5 ARLN ARMC1 ARMC10 ARPC2 ASH2L ATF1 ATP2A2 ATP2B4 ATP2C1 ATP6V0A2 ATP8B2 ATXN7L3 ATXN7L3B B3GNT2 BACC1 BAX BCCIP BCL2 BLOC1S4 BMI1 BRK1 BTAF1 BTF3 BTN3A1 BTN3A2 BTN3A3 C11orf58 C12orf43 C12orf75 C14orf119 C3orf38 C6orf62 C6orf89 C9orf78 CALM1 CALM2 CALM3 CALR CALU CANT1 CANX CAPN2 CAPZA1 CAPZA2 CARD8 CBLB CCL4 CCNL1 CCR4 CCT6A CD3E CD53 CD69 CD84 CD96 CDC42SE2 CDC50A CDK13 CEBPB CHCHD1 CHD1 CHD2 CHEK1 CHMP5 CHMP7 CIAO1 CISD1 CITED2 CLCN3 CLEC2D CLIC1 CLP1 CLPP CLPTM1L CLTA CLTC CNOT9 COA6 COPS7B CPSF7 CREB1 CREBL2 CREM CRKL CRYBG1 CSNK1A1 CTC1 CTDSPL2 CTSC CUL1 CUTC CX3CR1 CXCR4 CXCR6 CYTH4 CYTIP DAP3 DDHD1 DDX17 DDX18 DDX20 DDX21 DDX3X DDX47 DDX5 DEGS1 DENND2D DHX15 DHX8 DLD DNAJA1 DNAJA2 DOCK8 DR1 DYNLL1 DYNLRB1 DYRK1A E2F3 EAPP EFCAB14 EFHC1 EHD1 EID1 EIF1 EIF2B1 EIF2S1 EIF2S3 EIF3A EIF3J EIF4A1 EIF4A3 EIF5B ELF1 EMC6 EP300 ERI1 ERP29 ETS1 EXOSC3 EZR FAM107B FAM32A FBRS FBXO28 FBXO34 FCMR FDX1 FGD3 FNTA FOXN3 FTSJ1 FUT8 FYN G3BP1 G3BP2 GALNT1 GBP5 GDI2 GID8 GIMAP1-GIMAP5 GIMAP4 GIMAP5 GIMAP6 GINS2 GIT1 GLO1 GNAI2 GNAI3 GNG2 GOLGA7 GOLT1B GOSR1 GPBP1 GPR15 GPR183 GRAP2 GRB2 GRK3 GRPEL1 GSPT1 GSTK1 GTF2H3 GTF3A H2AZ1 HEATR1 HIF1A HILPDA HMGN4 HNRNPDL HNRNPR HP1BP3 HSP90AA1 HSP90B1 HSPA5 ID2 IDH3A IFI6 IFNAR2-IL10RB IL10RA IL10RB IL18RAP IL7R ILF3 IMP3 INSIG1 IPO5 IPO7 IRF2BP2 ITGA1 ITGA4 ITGAL ITK ITPRIPL1 JAGN1 JAK1 KANSL3 KCNAB2 KDM2A KIF2A KMT2E KPNA3 KPNA6 LARS1 LBR LCP2 LDB1 LDHA LDLRAP1 LENG8 LEPROTL1 LGALS8 LIME1 LITAF LMAN2 LRRN3 LSM1 LSM8 LUC7L3 MAEA MAP2K4 MAP7D1 MAX MBNL1 MBP MCL1 MCM10 MCM2 MDH2 MED28 METAP1 METAP2 METTL14 METTL9 MEX3C MIS12 MKI67 MLEC MLXIP MOB3A MON2 MPZL3 MRFAP1 MRFAP1L2 MRPL10 MRPL18 MRPL34 MRPL50 MRPL57 MRPL58 MRPS6 MSL1 MTDH MTHFD1L MTPAP MTRR MX1 MYCBP2 MYL12A MYL12B NAA15 NAA20 NAA50 NARS1 NDC1 NECAP2 NEK7 NFATC3 NFKBIA NFYA NLRC5 NNT NOL11 NONO NOP2 NOTCH2 NUDCD2 NUFIP2 NUP210 NUP50 NUP58 NUTF2 OAS2 OGA OGT OS9 OSER1 OSTC OTULINL P2RY10 PAFAH1B2 PAG1 PAICS PAK2 PAN3 PAQR8 PBXIP1 PCED1B PCMT1 PDE3B PDE7A PDXP PECAM1 PELO PHF20 PHF23 PIK3IP1 PIP5K1A PLAGL2 PLCG1 PLCL2 PLEKHF1 PNN PNO1 PNP PNRC1 POLD3 POP4 POP7 PPIF PPIG PPM1G PPP1CB PPP2CA PPP2R2A PPP2R5C PPP4R3A PRCC PRDM1 PREX1 PRF1 PRKCA PRKCH PRRC2C PSAT1 PSMA4 PSMB5 PSMD11 PSMD7 PSME3IP1 PTBP1 PTEN PTP4A1 PTPN11 PTPN4 PTPRC PUF60 PURB PYM1 QPRT RAB18 RAB1A RAB5IF RAB7A RAC2 RAD23B RALGAPB RALGDS RAN RAP2B RASSF5 RAVER1 RBBP4 RBBP6 RBL2 RBM17 RBM22 RBM25 RBM3 RBM38 RBMX RBPJ RBX1 RCL1 RCSD1 RESF1 RGS10 RHOH RIF1 RIPK1 RMI2 RNF145 RNF213 RNF4 RNF7 RORA RPA1 RPF1 RPL13 RPL13A RPL15 RPL7L1 RPRD1B RPS6KB1 RRAGC RRM2 RRP15 RRS1 RSL1D1 RTF1 S1PR4 SARAF SATB1 SCD SDHAF2 SEC14L1 SEC61A1 SELENOI SELL SELPLG SEPHS2 SEPTIN2 SEPTIN7 SET SETX SFXN1 SH2D1A SKI SLAMF7 SLC25A32 SLC25A5 SLC38A1 SLC44A2 SLC7A6 SLFN12L SLFN5 SMAD2 SMARCAD1 SMC2 SMIM26 SNRPB2 SOCS1 SPDYA SPN SRGN SRP54 SRP72 SRSF3 SRSF4 SRSF5 SRSF6 SRSF8 SS18 SS18L2 SSR1 ST6GAL1 ST6GALNAC4 STAG2 STIM2 STING1 STIP1 STK17A STK38 STMN1 STT3B STX11 STX16 SUPT4H1 SURF4 TAB2 TACC1 TAF8 TAP1 TARDBP TATDN2 TBC1D10C TBC1D5 TBCC TBPL1 TCERG1 TERF2IP TFAM TFDP1 TGFBR1 TGIF1 TGIF2-RAB5IF THRAP3 TIAL1 TIMM17A TLE4 TMC8 TMED2 TMEM167B TMEM248 TMEM263 TMEM43 TMEM50A TMEM9B TMPO TMSB10 TMSB4X TMX1 TNFAIP3 TNFAIP8 TNFSF10 TOMM5 TPD52L2 TPST2 TPT1 TPX2 TRAF5 TRIAP1 TRIP12 TRMT10C TSN TSPYL1 TUBB4B TUBG1 TUG1 TXNDC5 TXNRD1 TYK2 UBE2D3 UBE2N UBE2Q1 UBE2R2 UBL4A UBP1 UHMK1 UQCRH USO1 USP1 USP14 USP20 USP25 UTP3 UXS1 VDAC3 VHL VIM VPS39 WAC WBP1L WDR26 WDR3 WDR43 WDR82 WEE1 WIPF1 WSB1 WTAP XAF1 YARS1 YBX1 YIPF5 YPEL5 YTHDF3 YWHAB YWHAG YWHAH YWHAZ YY1 ZBED6 ZBTB18 ZBTB35 ZBTB38 ZBTB40 ZC3H11A ZC3H15 ZDHHC18 ZDHHC5 ZFP36L1 ZFP36L2 ZNF207 ZNF22 ZNF410 ZNF75A

Column: 41467_2025_67762_MOESM3_ESM.xlsx-miCLIP-GLORI-overlaps-rownames_GLORI_cluster_2
Genes (382): AAR2 ABCF2 ABCF2-H2BK1 ADD1 ADGRE5 AKT1 AKT2 ALKBH5 ANAPC16 AP3M2 APEX2 APH1A ARAF ARCN1 ARF6 ARFGAP1 ARHGDIA ARL10 ARPC5L ATG101 ATP2A3 ATP6AP1 ATP6V0C ATP6V0E1 ATP6V1F ATRAID B2M B3GALT6 B4GALT3 BABAM1 BANF1 BCL2L1 BHLHE40 BSG BTBD6 C11orf98 C19orf53 C1QBP C6orf120 CAB39 CAP1 CAPN1 CASP2 CCDC86 CCL3 CCNY CCR7 CD2 CD44 CD48 CD5 CD7 CD74 CD81 CD83 CDC27 CDC34 CDC42SE1 CDCA5 CDK2AP2 CDT1 CDV3 CENPB CERK CFLAR CHAC1 CHMP1B CHSY1 CHTOP CISH CKAP5 CNDP2 CNPY3 COA3 COG8 COMMD4 CORO1B COX14 CSF1 CSK CTBP1 CUL4A CXCR3 CYB561D2 CYB5B CYBC1 DBI DBNL DCTN5 DCTPP1 DDIT4 DDX19A DDX56 DEDD DLST DNAJB1 DPH1 DUSP2 DUSP5 DYNLL2 E2F4 EEF2 EI24 EIF3B EIF4G1 EIF6 EMG1 ENDOD1 ENTPD1 ERAL1 ETF1 EXOSC2 FAM78A FASLG FBXL19 FOSL2 FOXK2 FRMD8 FUNDC2 FURIN GADD45B GALNT2 GATA3 GATAD2A GATC GLRX5 GNAL GOT2 GPI GRWD1 GTF2F1 GTF3C2 GTPBP2 GUCD1 H2AX HCLS1 HDAC7 HERPUD1 HGH1 HIGD2A HK2 HLA-A HLA-E HNRNPA0 HPS6 HSF1 HSH2D HSPA1A HSPA1B ICMT ICOS IER2 IER3 IER5 IFI44L IFRD2 IKZF1 IL21R IL2RA IL4R ILF2 IPO9 IREB2 IRF4 IST1 JUNB JUND KAT2A KCTD5 KHSRP KIF3B KLF13 KYAT1 L3MBTL2 LARP1 LBH LBHD1 LCK LCP1 LIF LIMD2 LSM14B LTA LTAP1 LY6E MAN2A2 MAP2K3 MAPKAPK3 MBD3 MCM3 MCM5 MCM6 MED20 MEPCE MFAP1 MFN2 MIF4GD MLLT6 MLX MPDU1 MR1 MRFAP1L1 MRPL12 MRPL14 MRPS12 MRPS16 MRRF MRTO4 MYC MYD88 MYH9 NAP1L4 NAT10 NCLN NELFB NFE2L3 NFS1 NGRN NHERF1 NIP7 NMT1 NOLC1 NOP10 NPLOC4 NSD2 NUCB1 NUCLEOLIN NUP160 NXT1 OVCA2 OXA1L OXSR1 P4HB PAQR4 PBDC1 PCNX3 PDF PDIA6 PEBP1 PEF1 PFKFB3 PGGHG PGRMC2 PHF8 PHLDA1 PIK3CD PIM3 PMAIP1 PMF1 PMF1-BGLAP POFUT1 POGK POLDIP2 POLR3H PPIB PPIL2 PPP1R16B PPP4C PPTC7 PREB PRPF18 PRPF4 PRR3 PRRC2B PSD4 PSMD2 PSME3 PTGER4 PTPN7 PTPRCAP PTRH2 PYCR1 RAB11FIP1 RAB1B RAB8A RAB8B RAC1 RAF1 RANGAP1 RBM14 RBM14-RBM4 REPIN1 RHOF RHOG RIC8A RNASEK RNF114 RNF187 RNF20 RNF34 RNPEPL1 RPS6KA1 RRP1B RRP36 RRP7A RSAD1 RTL8C RUNX3 RUVBL1 S1PR1 SASH3 SAYSD1 SDCBP SEMA4D SERP1 SF3A1 SF3B3 SF3B5 SH3BGRL3 SIN3A SIVA1 SLA SLAMF1 SLC25A22 SLC25A3 SLC25A44 SLC29A1 SLC2A1 SLC35A4 SLC37A3 SLC39A14 SLC3A2 SLC71A1 SLC7A1 SLC7A5 SMC4 SMCHD1 SNU13 SNX1 SOAT1 SPATA13 SPEN SPINDOC SPOUT1 SRP68 SSR2 SSU72 STK10 STK4 STRADA STUB1 SUMO3 SYNGR2 SZRD1 TAFAZZIN TCF12 TCF7 TEX264 THAP11 TIMM23 TK1 TMBIM6 TMEM106C TMEM127 TMEM203 TNF TNFRSF1B TNFSF14 TOMM22 TOR1A TPI1 TRABD TRAF1 TRAF7 TRIM21 TRIR TSEN54 TTC4 UBE2I UBE2L6 UQCR10 URM1 USF1 VDR VMP1 VPS4A VSIR XBP1 XPO6 ZNF384 ZNF775 ZNF865
